Gene lists read by software from the paper's tables and supplementary files (Rummagene). Names were converted to human gene symbols, whatever the organism studied; row order is not kept.

Genes (2492): MRPL19, MAP3K7, RNPEPL1, SERINC2, RNF19B, E2F6, PROCR, SCAMP1, ELAPOR2, TTI2, CSNK1G2, ZNF551, METRNL, ZKSCAN2, UCK1, CEP43, QTRT1, SLC35E1, TGFA, ADAM15, NBN, DNAJC11, GAPDH, SUCO, ARFGAP3, DALRD3, AGGF1, ESPL1, PPP2R1A, FOCAD, PDLIM7, TPD52L2, BABAM2, RBM22, SLC25A5, DYRK2, EPG5, ITPA, PEX3, ZNF707, LCA5, AARS1, LRPPRC, UBXN4, FBXW5, STK24, IL4R, TRAPPC1, ADRB2, ATG4A, NDUFA9, WDR1, SLMAP, WDR43, PTGES2, LRRC47, CFAP97, CNPPD1, ACTR3, SH3TC2, NUP85, CCNJ, ILK, PROSER1, POLR3E, LEMD3, XRN1, STIL, DCUN1D1, PLS3, PGM1, XAB2, PURA, POLR3D, PFN2, SMAP1, CENPO, CAMTA1, NFKB1, CDC45, CALU, TAX1BP1, DNAJA3, SMAD1, RAB5A, NUDT5, AP1S1, PITPNM2, CMAS, DIABLO, FAR2, ZNF548, AP4M1, IL32, TMEM126A, YIPF3, SEC22A, NUP54, RABGGTB, APP, PPP1CA, DLC1, TSKU, ZNF623, KIDINS220, CD151, PEX13, MARCHF8, TMEM79, PPTC7, MAP2K5, BOK, KDM2B, TMEM230, TTC27, STAU2, LDLRAD3, PTPN4, RAD1, GRTP1, LANCL1, FLOT2, GDE1, POMT1, POLL, CHFR, PHPT1, ZNF786, SNRNP40, CDK1, DIDO1, SLC1A3, ARCN1, PRPF40A, IMMP2L, BRAF, CHUK, TRAPPC13, DGCR2, NARS1, PCNA, SIL1, CUL1, NELFE, TRAF7, ENO1, ATP13A2, NDUFC1, TCF12, PDCL, MAP3K5, ABRACL, NBR1, TUSC2, SPECC1, PUF60, AIP, NECAB1, HSCB, MAN2A2, BIN3, UAP1, CCDC90B, LRRC8C, ACP1, USP13, DPH1, NSMCE4A, UBIAD1, BTN3A2, MSH2, MPHOSPH8, CDPF1, RNF34, MFSD11, SERGEF, USO1, ASPH, PSMB3, TMCO1, EXOSC2, MAP2K2, MMGT1, CTNND1, MZT1, PRKACA, GSE1, FBXL3, ANAPC7, SEC63, RAP1A, AIFM2, EPN2, SMIM15, ZIC2, NECTIN1, RHOT1, TMEM43, IRF2, PRDM10, NIBAN1, RAB5B, ZNF655, CHTF8, EHD1, PSMG2, SLC39A8, B4GALT6, ARL13B, NADSYN1, NACA, LZIC, MCMBP, EGLN2, KDM4B, SUGP2, PDE6D, MOB1B, GTSE1, GNPTAB, NPEPL1, DVL2, MED30, SOWAHC, TSR2, RGS19, SENP6, ACAD10, ARF3, USP4, IQCC, TPI1, PTPN9, ZPR1, MAPRE1, SH3BP5L, ATP5F1A, SLC35C1, PLEKHN1, FER, FBXL6, PARP1, CD9, FOXK2, LYN, EIF4E2, PHAX, RAB1B, MRPL42, MRPL49, NEK4, ZC3HC1, MXRA7, COPB2, PVR, TAOK2, DEF8, YES1, BAIAP2L1, CAT, ADORA2B, TENT2, MAP3K10, CLCC1, UBXN1, TMEM170A, CD63, DPP8, SNRNP27, FAM110C, MBTPS1, FANCD2, HINFP, OMA1, ARFIP1, DYNC2I1, DHX29, EXOSC1, PFAS, DDX1, FASTKD2, REXO2, ZBTB21, BRD10, PSME3, TANC1, STAMBP, VASP, CUTC, ARMC9, NDRG1, ARPC1A, PITPNB, HOXC10, PEDS1, EIF4G2, CUL4A, APC, TAF1D, DPAGT1, CACNG4, VCL, KMT2E, PCSK6, VPS33B, GAS6, MEN1, EHMT2, CFAP298, SLC26A6, PNISR, TRIP4, ARPC5L, PKN2, DCK, RNLS, PUS1, SMC2, TENM3, HERC3, DLAT, P4HB, CRYBG2, ZDHHC24, SEPSECS, CORO2A, KIF18A, ARK2C, MLEC, PRR14L, TRAK1, STIM1, ARHGEF18, TECPR1, CKAP2, NDUFA6, SF3B2, SLC31A2, CREB1, LYPD3, SMURF2, SFXN3, MGME1, CCDC92, LASP1, ATP9B, AKNA, SKIC8, STK36, PPP1CC, PPP2CA, MPHOSPH10, FYCO1, ALG12, FAU, SLC25A38, POLR2C, OGFOD2, RBM28, TMEM41A, RPN1, PSPC1, OSBPL10, MED29, WDR91, RAB11B, BIK, ADAM10, TCP11L1, KLHL26, ATXN7L3, PIP4K2A, INTS4, WDR55, CASC3, GNAI2, ATP13A3, CAND1, COPZ1, TOP2A, TAP2, MTMR2, PDGFA, PSMD10, MCM6, ARHGEF3, SOAT1, NAPA, RRM2, CDCA7, PSMB7, RBM48, ANKRD10, DNAJC15, RALGPS2, ITGB4, ARHGAP12, SNRPD3, KAT5, KCTD3, ESCO2, COPS7B, SULF2, ROMO1, RETSAT, SNX3, LPIN1, RRM1, MEX3C, SPICE1, EMB, OSGIN2, MMAB, CSNK2A1, ZMYM2, VPS52, C11orf24, DBNDD2, RAD21, PRKAG2, FAM114A2, TCTN1, CDH1, CHPF, NUCKS1, GJB5, NFKB2, RHNO1, CDH13, LNPK, CANX, IARS2, CYB561A3, STAM, EXOSC5, THUMPD3, KIAA1217, PCDHB2, GNAS, RICTOR, PFKFB3, PPP2R5A, PAFAH1B2, TTC4, C17orf58, PRDX1, PITRM1, CCNY, TMED3, TMEM102, HNRNPA0, SYAP1, SLC25A43, FBXO46, CCDC9, GPS2, TMED1, PSMD5, CENPN, TSTD1, CCDC28A, REEP5, DTWD2, COQ5, TTC7A, ZNF740, HASPIN, ELK4, INPP5B, KLHL27, FHIP1B, UQCRC2, DENR, TAX1BP3, ERMP1, ESRRA, USP28, LIG3, TMCO6, BBLN, LBR, SNX18, MFAP1, CCNB2, DCLRE1A, IKBKG, FAM43A, STRN, TUT1, RTCB, PIGW, GOPC, TYW3, SNRPB, PTK6, SDHB, RAB29, RRS1, YWHAH, THBD, SPCS3, IL1B, OPN3, FKBP15, ILRUN, THRB, COG3, EMC10, PPRC1, BMS1, ALCAM, NCOA7, ATG4B, CD99L2, SNUPN, SLC5A3, CXCL10, SLC35A5, ZNF184, CBLL1, PRKD2, MFSD1, DZIP1, ZFAND1, NRBF2, ZNHIT1, ZC3H3, DPH2, PRIM2, SARS2, FBXO27, SLC35F2, TRABD, ETS2, LIPA, MICAL1, COL4A5, NKAP, MRPS35, JAK1, NSUN2, MAPK14, TALDO1, DCBLD1, AKAP8, FEZ2, SERP1, MGST3, YIPF4, MAPK1, MRPL21, KRT81, TDG, AAGAB, SPOUT1, TPM3, TRAPPC11, C17orf67, IFT122, STAT2, SLCO2A1, SNAPC3, MAP3K20, PAM, GNS, NXPE3, MYH11, VTA1, POLR2J, BRF2, TRAPPC12, APEH, MTFR1L, RAB11A, BRD8, SAFB, TUBB2A, NDUFAF3, MAP4K4, RAB11FIP4, PSMD3, GOSR2, ADSS2, ODF2L, ZCCHC14, UBALD2, AP2A1, POMGNT2, NIPAL4, BSG, SLC35A3, EMC1, ING3, FBXL5, COG5, TMEM11, AOPEP, IMPA2, H2AZ2, MKLN1, CCDC24, TBC1D8B, UFSP2, FBXW11, AVEN, WDR5B, NIPAL3, PHF20, RPS6KC1, PITX1, AMOTL2, TCHP, PAK2, CAV2, SETD6, TBL3, ARL4C, GALNT2, DCP1A, MATCAP2, PRKAB2, LDLR, TRIM29, NAP1L1, KLF12, BSDC1, UTP23, CHMP2A, RPL37A, MAP2K7, APOOL, NDUFS1, SLC6A6, ENTPD7, GRHL2, TMPO, DYM, RPL32, FAS, ARHGAP23, NFRKB, SRP19, WNT2B, PIP4P2, TNKS2, SLC25A13, PIM1, XPNPEP3, MYL6B, SNX9, SRF, WDR53, RMDN1, PLPP6, CKAP4, SMIM7, RBSN, VMA21, SLC27A4, TMEM123, IL27RA, GLCCI1, ZSCAN29, RWDD2B, RHOBTB1, TRIB3, RASSF1, METTL13, TSLIG3A, PCDHGC3, TMCC1, COMMD4, MLH1, TMSB10, CDC23, PAFAH1B1, LMAN1, ZNF211, YWHAZ, TBCEL, MANEA, IDH3G, ACBD6, ERBB2, IL11RA, SCNM1, KANK1, RARS2, OTUD6B, TSC22D3, GALNT7, RPL38, PREB, STX3, PPIP5K2, RNF103, DPY19L4, SLC10A3, MAN2C1, RASSF3, YTHDF2, AP1M2, LRP12, SLC35A2, HEATR1, PIAS1, ATL2, ABCF2, TOP1, PIGQ, POT1, SKA1, CHMP2B, HYCC2, PPP1R18, COX5B, PIGT, CENPL, ZNF70, SEC24A, TOP3B, RNF13, BLOC1S3, SFT2D1, RPTOR, CDC42BPG, ATP11C, ZNF280D, KRR1, RANBP9, ARHGEF11, WASHC4, UPF3B, LPCAT1, REXO4, SASS6, TRPM7, TMEM39A, SELENOW, TBL2, ALDH3A2, ACSL3, BRK1, GM2A, AK2, NUDCD3, MIEF1, ZNF304, FHDC1, TRIM27, ERLIN1, ETHE1, FHL3, TMEM126B, PREPL, NPTN, LRIF1, DYNC1LI2, RANGAP1, GNL3L, STARD7, ITGAV, CDC42EP3, PSMC4, PTGES3, TMEM14B, CYTH3, TTF1, ZNF785, TMEM64, ARFGEF1, KLC2, ADGRG6, FSCN1, ATF5, LRRC40, ZNF770, PARPBP, AKAP1, RFC3, ATRX, ABHD3, CD46, NOMO1, USP45, ST6GALNAC6, TOR3A, FNDC3A, CASK, USP36, ZNF473, PGS1, EDEM3, BAG2, LIMS1, RBM42, SMC6, FAM171B, NUDT3, PTCD3, TRIM65, HMGA2, AASDHPPT, VPS4A, ORC5, SLC39A1, DDX10, ZDHHC4, SLC35D2, VCF1, PLP2, DDAH1, MED19, PTGFRN, ZRANB1, SIPA1L3, PAXBP1, SIDT2, PNKD, BLM, GFOD2, CDK9, STAG1, NAA15, KIF21A, DDHD2, DUSP7, ANKRD46, GPKOW, BTBD1, CUEDC1, HSD11B1L, ABRAXAS1, PPP4R1, DHX40, COQ9, SLC39A11, DSTN, GLRX3, GALE, MAN1A1, RALBP1, ZNF511, KDELR2, XRCC5, FOXP4, BTG3, BAD, SF1, CTSB, KIF16B, CEP57, BMI1, NEMP2, TM2D1, NFYC, FOXM1, ALAD, BRCA1, MAP1LC3A, CTR9, ENAH, NUF2, ZFP62, UBE2Q2, INTS15, LSM14A, PRCC, ERBB3, ZNF549, GPBP1, NADK2, COPB1, KIAA0319L, TMBIM4, SNX12, GET4, SCYL2, MATR3, CHID1, UBTD2, MAGT1, PLPPR2, PHC3, DYNC1LI1, RNF149, CHD3, ZNF772, SUPT5H, OGFR, OSBPL8, NCS1, MKNK2, STARD13, CDK5, PIGK, BNIP2, IGSF3, DCTD, TBC1D25, SUCLG1, SMARCC2, UNC119, UBR2, CDIP1, SDCBP, ARHGEF17, DHX30, S100A7, OSTF1, RTTN, GNAI3, SNX19, NECTIN3, NVL, PRDX6, CD276, DDX3X, CCDC28B, NAPB, APBA3, MAD2L2, AGPS, ZNF609, SNX17, MPI, NSDHL, F11R, RAB9A, SETDB2, ELF1, UEVLD, UXS1, CIAO1, SCO1, TMEM209, MPC2, BORCS6, LIPG, ZFYVE19, NOD1, CTDP1, ATP5IF1, PRUNE1, ELOVL5, NONO, ZNF689, ZSCAN25, RNF215, CPSF4, CELF1, CLIP1, PIK3R3, PTHLH, INO80C, PLGRKT, RSL24D1, QNG1, RUNDC1, RNF217, LAMC2, SIRAL1, NDFIP2, ARL6IP5, PWWP2A, FBF1, C1orf35, SRI, ADIPOR1, SLC1A5, LMAN2, ZBTB6, TRAPPC14, PITPNA, TLE5, ELP3, TSN, FUBP1, CPD, JAGN1, DDX54, MBOAT2, SGMS1, TBC1D5, STX8, ZKSCAN5, KIF18B, SLC25A37, HOXC13, CDK4, SMAD4, CD55, PAWR, MIB2, SF3A2, ADNP, THSD4, ZBTB7B, WASHC5, CELSR2, AP2B1, NOP53, CBFA2T2, CNEP1R1, CYP51A1, SNRPD2, RNF187, EIF2B4, ZNF446, AKT2, ZNF165, MOB3A, GUK1, GLA, CHSY1, ZNF518A, ATP2A2, SMARCAD1, ELOVL7, PDRG1, USP14, MED12, FBXO3, PEX19, DNM2, POLR1F, SMARCA5, EHD2, TSFM, EARS2, UBL3, PPP1R21, PCLAF, MPHOSPH6, ITPR3, IFT46, SLC7A1, PSIP1, RIC8B, EVC, RCC2, KIF13B, TAF5L, USP7, CASP9, LRRFIP2, EIF1, SMC3, SCARB1, ACTL6A, PLCB3, PCYOX1, GPR176, CLCN2, USP33, CENPI, NUP98, SLC38A7, MAD2L1BP, PMM2, KRCC1, GRN, PTP4A2, ZNF260, PDCD6, VRK3, WDR54, ZNF324, TAF10, STEEP1, POLR3H, CAMK2G, KAT6B, MTPAP, AUP1, NATD1, HAPSTR1, GDAP2, SLC6A11, MAP3K3, STARD4, GDA, VEGFA, PIGC, BAG6, MYO1C, POC1B, SUGP1, R3HDM4, ZNF512, ECHS1, AGTRAP, CNTROB, TRPC4AP, COQ8B, GSK3B, GJB3, RHPN2, SPIN1, MTMR6, ABCF1, TSG101, LIMA1, DCAF12, ZCCHC9, KANSL2, B3GNT2, IGFBP7, CALM2, KCNIP3, EMC7, VPS4B, CAPZB, CPOX, PPP1R16A, ATP5F1E, NFYB, NAA20, PSME4, NDUFB8, EML2, USP19, MORF4L2, ABCD3, FBXO25, DSN1, GEN1, FAM20B, PSMB2, MAZ, SHPRH, TMEM179B, KIF23, PPID, GOLIM4, YEATS4, BICD2, SPATA2L, PRC1, SLC9D1, SBNO2, ZNF638, SFXN1, GMDS, ZNF783, UBLCP1, RELCH, PPDPF, NCAPG2, RNF11, TK2, SERPINB8, UGDH, ZNF639, SUMF2, ZNF7, MYO1B, ERRFI1, ENOSF1, PRR5, LPIN2, TXN2, ATP6V0A1, SCAMP3, ANTXR1, DCTN1, ARMC8, NCOA3, BLZF1, PDGFB, SLC38A10, BTN3A1, LRIG2, RAB35, NOP56, NDRG3, PIGN, CRNKL1, EGLN1, PGD, SF3A3, MCM4, SELENON, ITGB5, TBC1D10B, HACL1, CGGBP1, ITSN1, RBM34, PAK4, ALKBH5, SEC23IP, PRKAR1A, RAPH1, CLCN4, SLC35B2, RAB11FIP3, ARAP3, GNL3, CREBL2, DDOST, ZBTB7A, STARD3, SF3B6, ARHGAP11A, HSPBAP1, TARS1, NIPSNAP1, SMARCA2, ARF5, JPT1, HPS6, ATG5, UBE2D1, CSNK2A2, TK1, PDE12, TUBGCP2, NIFK, PRMT7, CAPRIN1, CERS5, INTS9, PON2, CNBP, CPNE8, SRP68, TNPO1, URB2, RPF1, RAB11FIP2, EHD4, ARPC5, MOB2, DRAP1, TRIP6, ELOA, TOR2A, UBE2T, EIF3B, S100PBP, APPL2, ZBED4, CRELD2, FUCA1, CFAP20, FBXO9, PIP4K2B, RPRD2, HPSE, ACADSB, NUP107, PJA1, ZNF311, PRMT6, IGF2BP1, FRAT2, PPFIBP1, DNAJB12, GPS1, C8orf76, C8orf88, CDS2, ACOX1, GATAD2A, ICE2, RNF114, YEATS2, AIFM1, CCNG1, ALG6, SPCS1, R3HDM1, SGCE, EIF2S3, ERGIC3, ZFAT, MED21, ZNF593, RFXANK, ATG9A, FNBP1L, PGAP2, MOB3B, DDX21, FKBP8, AGO3, CUL2, PPM1F, SERINC3, RAB12, TMEM9B, POMGNT1, BTG1, AGFG1, XIAP, KPNA1, SLC16A3, ABCB6, COG2, CLN6, DLG3, DCLRE1B, SS18, OXSM, EFTUD2, AFMID, ADPGK, IP6K2, TBC1D15, TMEM80, SEPTIN10, UTP4, U2SURP, IST1, DUT, ABHD5, NMRK1, TMTC4, TCFL5, ERGIC2, CPAP, TANGO6, TNPO2, ZNF266, MAP2, CMTR1, GPATCH3, PHF2, CALB1, CES2, BAZ2A, CCND3, VEGFC, HIBCH, VEZF1, SPHK1, THAP11, SLC33A1, PTBP1, PIGG, PTPRF, TMLHE, GAMT, RPUSD1, TMEM14C, ZDHHC9, SAE1, CXXC1, DHX38, GTF3A, IL1RAP, MCCC1, LAMTOR3, ANKS1A, MINPP1, DDX59, GTF2F1, FANCA, ZNF696, FAM117B, NUP93, CAPN2, S100A11, CENPU, ZNF317, MAML1, C19orf33, TOR1B, CSDE1, TMEM51, PES1, SNPH, MAU2, TGOLN2, DDX5, UMPS, FBXO38, RAB8A, TOPORS, EIF5B, N4BP2, DAPP1, C1orf159, SKIC3, PSMA4, NENF, HIRIP3, LRRC8D, SNRNP48, TMEM33, MTX2, RSU1, SEMA3A, SELENOO, TAPT1, TMX3, MON1A, B4GALT5, LRRFIP1, PIR, PTPRA, HSDL1, USP54, LSM14B, DHX16, VPS28, EIF4H, GTF2A2, ACAD9, NOP2, AURKA, DEGS1, DDX41, TM9SF3, BCLAF3, PPIL3, UBTF, TMEM127, JOSD2, FAM135A, EIF4A2, NKAPD1, RGL2, TRIM35, LIN7C, ABHD13, IRF3, KANK2, SERTAD2, CCNDBP1, MARCHF9, PTS, ZHX3, MCM3, CHST14, SEC61A2, RBIS, BTN2A1, KIAA0930, ZNF23, LEMD2, ALG11, WDFY2, SPTBN2, DIP2A, LUC7L2, NUP133, OXSR1, EFCAB14, SOX13, TPST2, REPIN1, MMP11, NFS1, SP110, GNB2, GPR158, CRELD1, COA4, MAP3K13, YWHAQ, HPS5, TNFAIP1, RPS19BP1, SMYD5, CAMLG, TTC9C, HNRNPM, CNN3, ABCC1, VAV2, DCAF7, YAP1, CENATAC, TTK, ELP2, CTPS2, MAFK, RHOA, FBL, CEBPZ, ADAM17, GPN2, PSMC2, STAG2, ZWILCH, LTAP1, STXBP3, CCDC34, PMPCB, ANXA4, NAE1, RANBP1, DYNLL1, ATP6V1B2, TMED4, PPP1R15B, TRIM37, ANXA7, AUNIP, PCYT2, GJB2, NCOR1, RNMT, TXN, HERPUD2, SENP2, PC, MAGEF1, LAMB3, PLEKHA2, CLIC4, RPL28, BET1, FTSJ3, PELP1, KDM7A, LRRC20, TM4SF1, PIK3CD, FAM111B, ATR, TFDP2, ECPAS, CHD1, PUS7, SPTAN1, SIAE, MORC4, IFNGR2, G3BP2, GPATCH2, NBAS, NSUN4, TTLL4, KLHL9, TM2D3, CAMSAP3, WDR13, BCL2L1, PYCR2, CIRSR, CYREN, ZBTB2, HS2ST1, TUBD1, MYL6, TXNDC12, LGALS1, PRPF38A, ZNF526, PNPLA8, ANGPT1, STIP1, ATF2, AHI1, PUM2, KANSL1, RMDN3, SNRNP200, GNPAT, WDR48, NDUFB5, NME6, EEF1D, MET, RNF139, SLC25A16, CARS1, RBPJ, XPOT, FIGNL1, ZZZ3, CTC1, SFSWAP, OBI1, IFT172, GNA13, CCNI, COPA, SGSM3, APLP2, NAT10, CSNK2A3, FN3KRP, ZXDC, SMARCAL1, ACSL1, NDUFC2, MRPS16, CYTH1, ASB7, PAXIP1, GALK2, COPS5, MTFR1, SCAF1, PWWP2B, SNX1, UTP6, E2F7, SLC39A6, SIK2, THAP1, TTC23, CTPS1, CFAP263, MTSS1, IL10RB, TTL, UBE2H, NAB2, NUDC, MTHFS, NDFIP1, RAD17, TLR2, FAM220A, DUSP11, DENND6A, RBM19, KTI12, RHOU, C21orf91, DNAJB5, B4GALT2, FBXL12, ANO4, PBX3, EXOC2, PCIF1, CST3, CXorf38, CRIM1, CDK16, SPRED1, DNAJC1, RNF38, ASIC1, GYG1, ZNF468, NOL8, PTPN1, TRMT10C, SNX14, AVL9, HDAC6, DNAJC3, RFT1, PSMG4, DERA, FAM50A, TRUB2, METTL5, SUCLA2, COQ10A, PGRMC1, TMEM131L, NKIRAS2, CLASP1, NAGK, PLXNB2, ABR, CASP2, DCAF17, SNRNP70, OVCA2, HNRNPDL, MAP2K1, MLF2, TCEAL1, MCM8, VPS51, UBE2A, MECP2, GGCX, RPL37, FAM169A, LCMT1, DIXDC1, ZFP1, MLLT10, ESYT2, TPM1, IWS1, NAA50, ZFP91, MMADHC, ATP6V0E1, SLC37A2, TMEM69, BCKDK, OPA1, SPATS2, CHCHD7, IKBIP, RNF8, MRGBP, BCL9L, OPHN1, CSTPP1, CDK12, RBM41, REPS1, KIF15, HIPK3, TOLLIP, CYP2R1, TBCB, PRELID3B, IMMT, HLTF, API5, MRPL44, MPG, GNG12, GPX4, CAPG, FTSJ1, KIRREL1, BANF1, SYMPK, RINT1, C2CD3, USP39, LRP5, SRSF2, FBLN1, HNRNPL, PDLIM5, CEP104, MPDU1, EIF6, NUP50, MORC2, ETV4, MIMS1, SPINDOC, ZNF74, CAP1, MLLT6, CDKN1A, RAB27A, IPO7, PLIN3, RBCK1, NRF1, NOL10, SNN, DYNLT1, RRP12, MCM9, IREB2, STX6, OXR1, MDH2, EXT2, RLF, RARS1, APPL1, STX16, CLINT1, SUPV3L1, SEC11C, IMPA1, SLC35H1, RCAN1, VKORC1, VPS8, TNFRSF10B, ZNF687, UCHL5, MRPS24, NCOA4, RCL1, EXOSC10, ATP5MC2, HEATR3, CEP63, GOLGA7, DIAPH2, SUFU, PPP3CB, TSPYL1, WDR45B, TMEM184A, NGLY1, HACD2, PTPN12, TMEM248, RUVBL2, ZNF516, MRPL47, SMG5, IFT57, RBM12B, MAGI3, ZNF25, CASP4, PIGA, ST3GAL4, GPATCH4, BCAP31, RIMOC1, MMUT, LARP6, PSMD6, KRT15, B9D1, MEF2A, NARF, GPAA1, TMTC2, PTPRK, UBE2V2, RIOK3, PPT2, SLC25A24, TRIM47, SLC4A7, HMGN4, MCM3AP, VPS72, STX17, PDCD2L, TMED9, RPA3, ATP7A, TMEM203, ZNF776, EZR, RBM43, ANLN, SLF1, MAN2B1, MXD1, GJB4, FSAF1, MESD, PHF21A, EIF3A, TIMM8B, TSHZ1, MICB, GUSB, SYPL1, BZW1, MTERF1, GTF3C5, POP4, HDAC5, MRPL54, CRADD, PCCA, SLC25A12, CAMSAP1, MOB1A, SLC38A2, GAREM1, ALAS1, MSH3, WLS, UFL1, SPG11, NEDD4L, TMF1, CDR2L, GALNT3, NAGLU, SDF2L1, SCAND3, ADD1, SDHAF2, ZNF675, SMC4, N4BP1, LAP3, GRAMD4, GFM2, MTOR, KLHL2, FAM120A, ASCC2, BMP2, JMJD4, FOXN2, TOR1A, HSPA5, POLR3C, QTRT2, RLIM, COP1, TYW2, NALCN, SLC39A4, FMR1, TOP2B, PIP4K2C, PPIH, BBS5, FBXO8, WDR82, ST14, STAT3, MED25, CHST15, NT5DC2, SYNGR2, PPIB, AP5B1, CSRNP2, PARP8, BARD1, TPD52L1, PPM1M, TMEM70, TSPAN17, TSEN2, RALB, CWF19L2, PHF5A, NR1D2, FBXO45, TSLIG2, TSTD2, RNGTT, SRRD, PHF6, MLYCD, AIMP2, SMAD5, EMC3, M6PR, PELI1, GEMIN7, SIN3B, BPHL, PLPP2, THSD1, CFAP418, TIMM50, POFUT3, LOXL1, ERN1, SECISBP2, PNPLA2, SIN3A, IPO9, PTK2, ARID4B, FGD6, GAS2L1, MSN, MPZL2, METTL14, BFAR, USP1, DDB2, C5orf15, TBC1D22A, SHPK, HTATSF1, DUSP10, RPS3, LIG4, FBXO43, FHIP1A, SERINC1, MAML2, EMP2, HERC4, GRB7, UTP11, NEU1, MID2, MEF2D, RAB3GAP1, MIOS, PLXNA1, DNAJB11, NINL, USP30, GPATCH1, MAPKAPK5, TBC1D8, ADAMTSL4, POLA2, FAM8A1, STK10, CLDND1, CEP41, ABLIM3, PCID2, ANXA1, MBNL1, RFK, CDK10, SLC25A26, MRPS28, BKGD, INAVA, ABCB8, SEC13, SEH1L, ZNF627, HBP1, CDC50A, GINM1, TGFBR2, CEP83, EOLA1, ANXA11, CENPK, CDC5L, PPP4R3B, UBE3C, TCERG1, RBL2, WDR4, HEATR5B, MPHOSPH9, RTL8A, STARD3NL, CNPY3, ZBTB3, BIRC2, KCTD2, CMBL, ZNF564, ZSWIM7, VIRMA, FEM1B, CHMP5, STX12, PSD4, CFL1, ABCB10, SLC25A36, CLPTM1, SEC62, SLC35F5, UNC45A, SRPRA, RYK, ORC3, ASAH1, CTHRC1, DCAF6, CSNK1A1, ZNF146, XPO4, TRAPPC3, BAP1, MTA3, USP5, ZNF646, GTF3C2, COQ10B, COX6B1, FBXL2, EIF4A3, TNFRSF12A, TBK1, DDX42, SLC71A1, INPPL1, PEX11A, GFPT1, TNRC6A, RNF152, ARHGAP39, ATXN10, MTCH1, IRF2BP1, PIGS, PCTP, LMBRD1, DUSP22, RBBP8, RAI1, CKLF, NSMCE3, NDUFB3, STEAP2, RPL22, HABP4, CLASP2, TRIOBP, TNPO3, EPB41L4B, TM7SF3, CHML, USF2, NR2C1, TMEM39B, MBTPS2, PPP4C, RAD50, RAF1, MRPS12, CUL3, SRGAP1, ENO3, RAB3D, EEFSEC, RAP2B, RPLP2, TATDN2, ANKRD11, CHTOP, SPNS1, ERMAP, TMEM192, MRPL57, LAMTOR1, BET1L, TMEM138, CNOT11, AQR, PCGF5, TMEM141, MTAP, ATIC, DONSON, POLR3B, NSF, CSTB, HUS1, ECI1, AVPI1, TRIO, SBDS, FAM131A, FCSK, PRPS1, COMMD1, PPIP5K1, CSE1L, TMTC1, OPA3, TMBIM6, HSP90B1, USP8, GRK3, C3orf38, PTPA, CLNS1A, MARCKS, ZNF227, NR3C1, BAHD1, SLC35G1, ADD3, MTHFD2, RRP7A, SLC61A1, LMO7, NDST1, TRIM8, KHDRBS1, KIF3B, HAUS5, LAMA5, SAR1A, HMGB3, RACGAP1, LRCH3, ZNF444, CS, TFB2M, TAF6L, LIN37, SNX5, SOD1, DIAPH3, FAF2, CETN2, SLCO3A1, LARP7, GSTO1, DSC2, IDH3B, HNRNPUL2, DNTTIP2, PSMA7, RAP2A, SSBP1, CRTC3, ALG13, CAPZA1, RUSC1, FIS1, POLDIP2, OXTR, MIER3, RBMS1, SIRT6, RHOG, PSMD9, CCDC167, WDR75, SFT2D3, NHSL3, PHF8, HMGXB4, ZNF335, DAP3, TOB2, TMEM65, MTIF3, ZER1, NDUFAF7, RUFY3, SETX, MIER2, TRIQK, MTMR14, PSD3, POLR2G, CRYZ, LZTS2, GLG1, TEX10, FBXW2, PPIC, C7orf25, FBXO28, UBE2J1, SLC35B4, ITGA3, SMARCD2, NOP58, STK25, U2AF2, IPO8, BRIP1, SAP130, SLC35B3, DLG1, KIFAP3, AGAP1, ARHGEF37, HDAC1, ARL8B, KLHL42, ANKRD13A, COL4A6, FAM184A, SMAP2, RDX, COX14, MALSU1, MTREX, DCAF1, STN1, LIMK1, CDK5RAP1, ZC3H15, GLRX, CELSR3, NUP37, NCAPD3, PRR11, SPTY2D1, IQGAP1, YJU2, RFWD3, KCMF1, COX7A2L, UBQLN2, RGMB, PSMD14, MYEOV, DHX37, NANOS1, H3-3B, NDUFA12, IGBP1, MPLKIP, FNBP1, SLC25A17, SPAG9, MYO1E, ANKIB1, ZNF688, RETREG2, BRD3OS, DCAF8, MSH6, SVIL, ATP6V1F, AKIP1, SERTAD3, FOSL2, QKI, ALG3, CHST12, ZNF436, FAM53C, PSMC5, ALOX15B, ILKAP, BCL2L13, RDH10, SNRPF, IGF2BP3, HCCS, MED15, MGLL, ERCC8, FEN1, CLDN12, CSNK1G1, TMED5, RFFL, DDX47, SAR1B, ZBTB40, SBF1, NGRN, IL20RB, PYCR3, SLC75A1, MAP2K4, ERLEC1, ANO6, SETD7, DBI, KDSR, NELFB, CDH2, COG8, MAF1, CDC40, SLC25A46, NIPAL2, ZNF354A, MST1R, EPB41, NOL6, YIF1B, TPRKB, VEZT, ZBTB5, DDB1, UBE2N, LAS1L, CHAF1A, DOCK6, ANKRD27, RESF1, NUDT15, NDUFB11, RASSF7, ZFAND3, AIG1, PHKA1, MCM5, TRMT1L, BRPF3, DNAJC21, COG1, CPEB2, GPR180, DCTN2, PALB2, ZMAT2, ULK3, QSOX2, ADPRS, ATP6V1C1, PIMREG, TPRG1L, B3GNT5, B4GALT1, ZNF664, CDC42BPA, NFE2L1, CWF19L1, MED10, IPO13, RMND5A, LIPE, PPT1, ATOSA, AMMECR1, UBE2L3, ZDHHC16, TMEM135, FBXO7, ANKRD17, PPP2R2D, LYRM1, RFC5, FAAP24, ZFY, SERTAD4, TBC1D13, SLC8B1, ASL, CCNYL1, RNF146, SCP2, UBE2F, CDV3, DECR1, USP9X, EIF3D, VIPR1, PAFAH1B3, RNASEH2C, ACLY, PIK3R4, ENDOD1, TFCP2, TIGD2, TDRKH, KDM1A, RPS6KA3, RND3, GIT2, ZNF286A, SELENOF, STRBP, ZNF106, TMEM263, ACTB, TP63, BMAL2, HDHD5, PROSER2, TP53BP2, BOD1, TAOK3, DUSP4, SCARB2, DIAPH1, SIRT3, RMND5B, PEX2, GPR108, STAM2, CAPN7, PSMD12, METTL9, UXT, UBE2D2, PPP1R11, HMG20A, TMEM9, ICMT, P3H4, GNPDA1, CUL5, TMED7-TICAM2, SPOP, PRMT1, PAK1, OCEL1, RHOC, ADAR, PRKCA, OSTM1, PPIE, KIFBP, PRKD3, SHLD1, TCTA, KLHL15, CPSF7, ZNF3, AATF, CCDC126, ELL2, ST3GAL2, HNRNPA2B1, PHKG2, ZFPL1, MRPL28, ZNF75A, CAPNS1, TMED7, PRKAG1, PHF23, CRK, TEX2, BOD1L1, DRC4, CTSA, PI4KA, REX1BD
Column: 41598_2017_19010_MOESM4_ESM.xlsx-p-value-Unnamed_4
Caption: cell lines. Based on that, a ranking of all DEGs was produced (Supplementary Table **3**)  Supplementary table 3A

Genes (56): MAGEB6, NLRP12, KCTD8, LMO1, FCN3, CNTN3, KRT33B, GABRQ, HS6ST2, FOXL2NB, SCIN, WBP2NL, GABRE, RGS7, OR6C70, DPY19L2, CYP2F1, GPR141, CLSTN2, TSBP1, TMSB15A, MROH2B, ZMAT1, EPYC, MAGEB2, SSX1, PLIN2, CYTL1, CRH, FIBIN, NMUR2, UGT3A2, ADORA1, TGIF2LX, SAGE1, ADAM33, CPXCR1, SPATA45, MAGEB18, ACSM5, PDK4, ARSL, TECTB, HTR1B, GBP7, HNMT, MTMR8, POU3F4, LILRB4, OR56A3, BEX1, OR52E2, OPN4, SLC16A6, GABRG3, CADPS
Column: 41598_2017_19010_MOESM4_ESM.xlsx-p-value-ZsG_x_LN1; 41598_2017_19010_MOESM6_ESM.xlsx-Coding-ZsG_x_LN1
Caption: cell lines. Based on that, a ranking of all DEGs was produced (Supplementary Table **3**)  Supplementary table 3A

Paper: PMC5792437 (part 19 of 66)
